Source: Rummagene, which extracts columns of genes from supplementary tables. Genes are given as human symbols even where the study used another organism, and not in the table's order.

Genes (7): RAB24, LRP5, NSD1, PPP6R3, CCDC91, FGFR4, ADAMTS16
Column: v1.xml-Table_5-Unnamed_1

Genes (10): ADAMTS16, RUNX1, RAB24, FGFR4, CCDC91, NSD1, LRP5, PPP6R3, IRX1, GAL
Column: v1.xml-Table_7-Gene_s

Paper: PMC6650334
